Source: Rummagene, which extracts columns of genes from supplementary tables. Genes are given as human symbols even where the study used another organism, and not in the table's order.

Genes (15): BCL6, CCR6, CD200, CXCR3, CXCR5, FOXP3, ICOS, IKZF2, IL12RB2, IL23R, IL2RA, PDCD1, RORC, STAT4, TBX21
Column: 41467_2025_67416_MOESM1_ESM.pdf-0-Unnamed_0

Genes (31): ADAR, CNBP, CNOT4, CPSF7, CS, CUL5, DLAT, DLD, EIF4A2, IDH1, LDHA, MPC1, NFKB1, OGDH, PDHA1, PFKFB2, PSMA3, PSMB1, PSMB2, PSMB5, PSMB6, PSMC3, PSMD11, PSMD5, PSMD9, SND1, TCEA2, TRA2B, TRIM25, XRN2, ZNF638
Column: 41467_2025_67416_MOESM1_ESM.pdf-28-PFKFB1

Paper: PMC12816631
